Paper: PMC5159539
Source: Rummagene, which extracts columns of genes from supplementary tables. Genes are given as human symbols even where the study used another organism, and not in the table's order.

Column: supp_gkw782_nar-01446-h-2016-File012.xls-FC_1_5_P_0_05-gene_symbol
Caption: SUPPLEMENTARY DATA
Genes (405): CXCL13, INA, ARHGAP11B, NR4A2, CXCL14, GCA, CD4, OR4F5, GPR82, CKAP2L, OR5B21, ITGB8, CD72, SLC44A5, PILRA, EBI3, OR14C36, SCIN, STARD4, SLAMF6, AXL, PALLD, DHCR7, NCF2, MPV17L, CCNA2, PNPLA3, PEAK1, TBC1D2, RIN3, NF2, FBP1, CCR7, EEPD1, BMF, FOLH1, PREX1, DUSP19, METTL9, TBC1D7, ACAT2, CDK2AP2, CTAGE6, CFH, PMAIP1, PHLDA2, CARD16, FGL2, MCEMP1, ANKRD1, MAP4K5, C1orf21, PXDC1, STK38L, LST1, NRGN, SIPA1L2, GRAMD1C, GAGE1, SDS, CSF1, HTN3, TFAP2C, SCD, ACKR3, SLC2A1, SLC7A5, OR6K2, LPCAT3, OR51F2, SLC11A1, PKIG, PSORS1C1, FAM43A, ZNF385D, NUPR1, CD1C, LONRF1, NR1H3, TFPI, TMT1B, C3, SRPX2, DGKE, FGD4, RAPH1, PLVAP, PLCL1, FFAR2, FGD2, RGCC, OR14A16, ANO8, PLK1, NOG, CENPV, OTULINL, TLR4, SREBF1, FYB1, ST6GALNAC6, NUSAP1, GAS7, TIMM23, HSD3B1, LPL, USP17L3, KREMEN1, SEC16B, ADCY7, TIFAB, SGCG, BCL2L1, TMSB10, NR4A3, USP17L2, PRDX5, TXLNB, IL18, TMEM87B, AGAP9, TSPAN14, BRWD3, SIGLEC9, TGFBI, SPN, PTPRS, MYLIP, TTLL4, AIF1, OR8B12, NR2F2, DAPK1, CDCA7L, CD80, ABLIM3, DLGAP5, HAMP, CD84, TXNDC8, PPARD, SMPDL3A, DNAI3, PDPN, MMP19, DAPK2, GAGE12C, S1PR1, SPTBN1, DAAM1, CLDN1, SPOCK1, CD82, GPC4, SYT4, FN1, ATP6V1C2, MFSD6, STAP1, GPR183, MFGE8, SLC16A6, GSE1, S100A12, USP53, OR51B6, SLC4A7, TIMP4, ANKRD22, VIM, XBP1, TTC9, OR51A4, ELMO1, OLIG1, NEO1, CD86, CTSK, IL10, MBOAT1, UPP1, ZC3H12D, CCL20, OLFML2B, ACP3, ENAH, PLPPR4, ABCG1, P3H2, APOE, ADGRE1, MS4A7, GFPT2, CDC42EP4, PSTPIP2, APOC1, FADS1, CDCA2, HCK, ABCD1, P2RX1, FDPS, SDC3, STAT4, OR11H12, CXCL11, ZP4, KRTAP21-1, MPEG1, ABCA1, SLC45A3, DHCR24, CD163, SASH3, ST8SIA4, FCGR2B, SLAMF1, PLTP, PBX4, TMEM171, COL4A1, SAMD5, NDUFA9, FCAMR, H2BC26, GPR141, RCBTB2, ASPM, IGFBP3, PPARG, NCCRP1, RNF19B, PDGFRL, RAET1L, SLCO4C1, PLA2G7, OAF, MAP2, ZFP36, OR51E1, CHAC1, ZNF93, MCOLN2, PTAFR, RGL1, TKT, SLC44A1, CDK6, FOXF1, S100A8, NME8, POLE4, PCSK6, BEST1, MANSC1, SLC8A2, SLC29A3, ACSL3, FADS2, DCANP1, HLA-DRA, S100A9, SCARB1, COQ2, DCSTAMP, SAT1, CXCR4, PTPN14, SEMA3E, SPOCD1, EDNRB, GIMAP4, OR5D18, TREM1, COLEC12, FKBP14, IDO1, SELL, YIF1B, SNAP25, MPRIP, PAK1, FASN, HK2, RCN1, ABCA13, ITGAM, POLQ, GBP3, LRRK2, PKIB, SLC23A2, ARHGAP25, TNFAIP6, MVD, SLC25A35, MKI67, HMGA2, OSBPL1A, BBS5, MXD1, VLDLR, OR11H1, HEG1, ACACA, MT2A, GJB2, MVB12B, TMEM135, ELOVL5, PRR11, GJA3, ZNF286A, FOXM1, TLR8, OR5D14, GALNS, KRTAP19-7, CD38, TAGAP, SCUBE1, PPFIA2, SLAMF7, PDLIM4, MT1H, CLEC7A, DLL4, IQGAP2, ARSB, CASP5, PJA1, FABP4, PADI2, MOB3B, SLC7A6, CBLB, OLIG2, GCC2, SGTB, TOP2A, VSIG4, PTGER2, RARA, SNX10, FLVCR2, PLIN2, IL27RA, OR56A4, S100B, ASAP2, SPAG5, TAAR1, TTK, PBK, EXT1, CDCP1, FLT1, PTGER3, GM2A, BNIP3, VCAM1, NT5E, CLGN, CRLF2, TMX4, DAG1, CDC20, MYADM, DOK2, CD52, TMEM156, FMO4, TNFRSF21, ACTC1, ITGA3, ANKRD20A1, IL7R, PLA2G15, RNASE1, CYP27A1, TNFSF18, S100A10, CENPE, SKA3, RALGDS, SPATA13, NID1, PIM1, HIVEP1, TES, KRTAP21-2, NFAT5, PAQR5, TGM2, ACO1, LDLR, IQSEC1, CD226, LAMP3, KRTAP5-5, CFP, USP17L5, TIMP3, SECTM1, SLC39A8
